Source: Rummagene, which extracts columns of genes from supplementary tables. Genes are given as human symbols even where the study used another organism, and not in the table's order.

Genes (2127): CHD5, CNR1, CASKIN2, CXXC4, SNTB2, DNAI3, ARHGAP11B, SPINK2, MEX3B, DAPL1, DKK3, SNX25, NOTUM, PARVA, LGR6, CKM, MYL9, AOX1, CILP2, GJC1, IL24, GTF2IRD1, NKAIN2, EPX, HESX1, CARMIL3, EZHIP, NMNAT3, CHST4, GBP5, IL15, MORN3, CFAP47, DYRK3, NREP, CD300E, RNF212B, ADGRL3, LRRN2, PLS3, BOK, SLAMF8, CP, AKAP5, APOE, FSTL5, TRIP13, ICOS, SPARC, ZNF860, MAN1C1, ADGRA2, TMEM204, CYP2C18, SLC17A9, CYP24A1, COL4A6, RXFP1, VSIG2, FMO3, MACC1, ERLIN1, OSBPL10, HID1, PARP15, HASPIN, GPT, DGKI, SLC6A11, CCDC87, ETV5, ART3, HPGD, TRNP1, CTNND2, CIBAR1, MESP1, CACNA2D1, NFIX, PLCXD2, TPBG, LTB, TOP1MT, TSPAN1, IGLL1, CPVL, LRFN2, APOC2, TNFRSF19, PCYT1B, RASA3, NAP1L2, TLE2, FCRL5, EGFL8, ITGA9, CDC50B, ARMC3, PGM5, ASCL5, PRKCH, CHEK1, ENPP1, TMSB4X, GRXCR2, RNASE3, HLA-DOB, SETBP1, UPK2, AMN, CYP27A1, SKIDA1, CDHR3, AMIGO2, TRABD2A, DLL1, UNC45B, DMRTC1B, ZFHX2, EHD3, ELOVL7, VMO1, BMP6, ACKR1, ATP1B1, SLC22A1, NR3C2, GINS2, SORCS1, RFLNA, HEY1, RNF220, RIMS1, FAM110C, CXCL14, PARM1, FBN1, ZNF80, ADAMTS10, GRB10, KCNJ3, JPH1, HOXB3, ATP1A4, KLHL33, CHODL, DRGX, MLLT3, HOXA10, FCRL6, GP9, AKT3, FSIP2, PON3, KLRG1, BNC2, SYTL2, SCARA3, SMCO3, CD52, EMID1, RNASE10, RHBDF1, FGFBP1, HMOX1, AXIN2, ARTN, TXLNB, KCNJ15, NTNG1, NUTM2F, GAS2L1, CDH6, LMNB2, TRIM7, GPR150, NPW, SPTSSB, GOLGA8N, ETNK2, CABLES1, MTCL1, ATP7B, NUGGC, SLC27A6, GPM6B, IFTAP, LYPD2, SLC45A1, HOXB5, SLC18B1, MFAP4, KANK1, REP15, INPP5J, MS4A1, TRAPPC3L, C4orf50, TMEM158, RAB13, NPAS1, TMEM178A, CRISPLD1, MPV17L, SHANK3, FREM3, FBXL16, IL12RB2, OBSL1, NKX2-3, RBPMS, NOTCH3, OR56B1, DLG3, ANKRD63, DYDC2, SLC2A4, ANKRD31, CFAP251, ANXA8, NECTIN4, ZBTB8A, GHR, C9orf43, ZNF704, CDH8, PCDHGB2, CLEC1B, HYAL3, GNAI1, SLC7A2, FKBP1B, PBX3, SIGLEC14, RASSF6, MYOZ3, DTHD1, GZMM, RASD1, ADRA2C, CASP5, RAPGEF3, TGM3, MAF, PRDM16, TLR8, JAG1, KIR3DL1, SLFN5, SYNM, SUCNR1, MSC, NME1, LHX2, IFNA5, SHROOM1, HOXA9, ABI3, SRGAP3, APBB1, DOCK9, NCKAP1, RAP1GAP, SYT1, TRIB2, CYP4F2, EXO1, PGRMC1, CCNJL, ZAP70, IFITM1, CRYBG2, LRP5, INHBC, IGF2BP3, CMTM5, IL1A, HFE, NR1I2, TTC28, NANOS3, SMIM24, IGFBP2, NCS1, NELL2, CTTN, KIF4B, LILRB1, RAD51, LEFTY1, C19orf81, WNT7A, AGMO, OPTN, RAD54L, PRELID2, IL17RD, ZNF660, DUOX1, BEX3, ULBP1, PRDM13, FCRL2, ARL5C, OR2T35, GNAO1, WNT1, TRPC3, PCDHGC5, SLC16A9, KIF7, GALR1, KEL, AKR1C4, CYYR1, FAM169A, FAM180B, TICRR, NRG1, AKAP7, UGT2B11, TNFAIP3, RAC3, GOLGA8Q, ST8SIA1, LPAR4, IL7, KIR2DL3, MPO, INHA, SLC12A5, TNK1, KIR2DL4, EBF1, SCG2, FAM227A, DTL, UGT1A1, FBLN7, CD160, SLC2A6, GOLGA8T, HSD3B7, MMP15, KRT18, LYPD6B, DLC1, SGCD, ESCO2, GOLGA7B, CYB5R2, FAT4, TMEM45B, TRIM55, ADAMTS18, CDC45, SRGAP1, F2RL3, FNDC4, SLC7A7, RYR2, BCAN, OR2T29, GPT2, ZNF454, POC1A, PAQR9, ELAPOR1, IL21R, TDRP, ZNF670, PPP2R2B, CCL25, KCNN2, DOC2A, LSP1, CPXM1, GPRASP2, NXPH4, SIT1, MB21D2, ARHGEF37, AGR2, MMP2, LCNL1, SEMA3C, KLRF1, OR2G2, TRIM6, CDC42EP1, PTGS1, ST6GAL2, FSD1, ITPKA, CCNI2, PIR, DPY19L2, PCED1B, LEFTY2, TP63, TNFRSF8, HOXB7, PLXNB1, CD207, NEK5, WDR49, FGF9, GPRC5D, TNFRSF13C, MYO5C, SMOC2, EML5, ERG, PLCL1, LRRC66, KLHDC8A, WLS, CCNB1, PIWIL4, AJAP1, KCNK5, NRXN3, ARSG, LAIR2, GOLGA8J, AFDN, KRT74, LRP2, ZBTB12, ZNF219, KIF24, EXT1, MYBL1, FAM186A, CCL1, ANK3, AQP9, SV2C, GIMAP7, ADAM12, CABP4, HPD, C7, GBP1, ACER2, GABRE, REG4, PTPRK, C1orf198, OR2AK2, CHSY3, PDZD4, C19orf33, ALDH5A1, GIMAP8, RAB25, MAP3K9, RHEX, CXCR1, ZFPM2, PLEKHA6, GPR25, CRLF2, PI16, ZNF878, TGFB1I1, SPATA31H1, SLAMF1, NR0B1, SGTB, PALD1, MYCN, PPFIBP1, CPED1, PXDC1, TBC1D4, MYO3B, PKLR, CNTNAP2, TLCD3B, DTX3, SVOPL, HOXB6, NCR1, GIMAP4, TNIK, ACOT11, TESMIN, FABP3, MME, DCLK1, PCDH9, NLRP6, CATSPERB, TERT, EPHX4, DMTN, RBP2, DUSP16, GNG8, ABCD2, IL6, DNMT3B, GPR65, KIF17, FAM110A, SPATA9, BATF3, EML6, CERS3, ANO7, ADAMTS12, OIP5, XKRX, TMEM169, CD27, ACE, SPNS2, SPAG6, CXCL13, HLF, TP73, SNTG2, SDR42E1, SCNN1B, GOLGA8R, GDF15, PZP, GPRIN3, DEPDC7, ZNF703, SALL2, FKBP7, ABLIM1, TAC3, FAM20A, ISL2, FZD7, PRF1, WSCD2, SLA2, PACSIN3, HLA-DMB, TTC39B, FBXO40, KCNK13, PPP1R13B, CADM1, NR5A2, DOCK1, ETV4, CPNE5, IKZF3, MUC13, NANOS1, ITGB3, CDH24, MCF2L, RASGRP1, SGIP1, FOXD4, PIWIL3, ABCB4, IGSF10, ESM1, CD1E, TEKT1, PLA2G7, PKIA, TRIM64B, TCERG1L, CCNB2, EPCAM, STIMATE-MUSTN1, CFAP126, CPAMD8, CHI3L2, TEKT2, FAM131C, LYPD6, PTCRA, CSN1S1, RGPD1, EPB41L3, OLFM2, VPREB3, CIMIP2B, MYL6B, CD6, BCAT1, HLA-F, SMAD9, GPR137B, KIF2A, LNX1, C1orf115, CXCL5, CRTAM, CDKL2, ACVR1C, EGLN3, MDGA2, NT5E, PTGIS, POU5F1B, PALM, CTTNBP2, PM20D1, CCDC184, MEX3A, CD14, GNAL, CA1, ZNF831, HOXC5, ACVR2A, PCP4L1, CRPPA, AKNAD1, DSG3, MUC16, GPC1, KLRC4-KLRK1, CNTN1, HPSE, LPL, LEMD1, GZMK, AURKA, NUDT11, PF4V1, ETS1, APOC1, TPSAB1, MCM4, DSG2, CLIC3, RAB42, SP140, MAP1B, EYA1, ADRA1D, PIEZO2, TIMP4, RGS6, CNRIP1, LDLRAP1, SDSL, ACY3, BCAS4, SLFN12L, CENPF, SACK1A, TCL1A, CD2, HOXA3, OR2T8, GOLGA8H, KIF5C, ALDH2, OR6C2, PTK7, MAP2, IRX3, H2AC21, CXCR6, SH2D3A, LURAP1L, GALT, DKK1, FLRT3, CX3CR1, KRT2, CDH2, LY9, STAG3, GRM7, ITK, CERCAM, ITGB8, CES3, B3GALNT1, TIE1, SLC6A19, NEURL1B, PI4K2A, ALOX12, VWA1, TSKU, PYHIN1, PPL, SERPINA1, SGCZ, CLGN, LUM, PPP1R14C, SLC24A3, PDE3A, STOX1, CCR9, ELANE, CAMK1, MELK, EPHA4, RSPH1, THSD7A, ARHGAP8, MLXIPL, SOX4, MCF2L2, MMP13, SAMD13, AQP10, CENPU, KLF1, HMGB3, KIAA0408, SRC, SRPK3, FAM47E, SLC4A10, CYP4B1, FOXO1, OR52N4, AZU1, HTR3A, CYP1B1, ANKK1, CPAP, SLC8A1, TNIP3, PAPSS2, KLHL14, SLC44A2, SOWAHC, SH2D2A, KLF14, FUT1, IPCEF1, CD3E, MND1, TYRO3, COL14A1, KNDC1, ZNF334, BICDL1, CLEC11A, LARGE2, GDF5, ZNF532, PCSK5, MGAT3, TEAD3, GNLY, SCCPDH, HTR1F, LSMEM2, TMPRSS3, TJP3, NUAK1, TCAF2, CLPSL2, TMEM196, RTN1, CCNA1, ZNF385B, MRC2, ZC2HC1A, IGSF22, SIGLEC12, NLRP11, ADAMTS7, RGS17, RNASE2, PKHD1L1, NEK2, DLL4, SMIM2, SLC16A6, ATP8B3, TSPAN7, DNAH3, NMUR1, RASGRP3, FAM171A2, DSCC1, TMEM244, VLDLR, COL4A4, MSRB3, GOLGA8S, ASTN1, CCDC171, C1QTNF2, AASS, PLAG1, ZNF618, PFN2, TRAT1, TNFSF12-TNFSF13, IL32, IL2RB, FGL2, ADAMTS3, LRRC4C, GLT1D1, BMP1, SHANK1, SLC1A3, EPPK1, CCL5, CHST8, TMEM184A, EME1, SULT1C4, PDK4, TNFRSF13B, MTSS1, F2R, ZNF540, CPNE7, BASP1, STK32B, CAMK4, TNS2, SLC12A1, VWDE, UNC13B, GPR20, FASLG, SLC9A9, DNAAF4, AADAC, DPEP1, RAET1G, SYNE2, GNGT2, GRAP2, CLEC14A, OXTR, GPR68, CAVIN2, CAMKV, ADAMTSL1, OR2T2, C9orf152, KIF26A, CXCL12, GPR171, LRRC32, ANO2, EPCIP, LRATD1, ADGRA3, USP54, TM4SF19, TLR10, ASAH2, HOXA13, PRELID3A, MAP2K6, OR10H1, ASAH2B, DRP2, MALRD1, OVOL1, RTL3, SELENOM, KCTD3, SNCAIP, TCP11, ACP7, TMEM40, MORC4, PRICKLE1, F11, ZKSCAN3, BLK, SELE, CEP85L, EDAR, KCNK17, CFAP43, NLRP7, GDF11, PLCH2, NPAS2, SNPH, SLC17A1, ZNF683, CLEC6A, LINGO2, CFAP263, MXRA5, MNMIP1, PCSK6, TMPRSS11D, IGLON5, TFPI2, FGF17, CPA6, MSLN, DNM1, GZMB, ZNF695, TTN, ASXL3, TGFBI, SMO, MMP1, CD1C, ORC1, ZBP1, FERMT1, TMEM37, CCDC89, CD40, EEIG1, APCDD1, PRAME, HRK, GINS1, PRKG1, ITPR3, SLC24A2, BMAL2, TCF7, TMEM63C, CDS1, CD163, TGM5, SCRN1, TDRD15, ADRB1, DPP4, NUAK2, CACNA2D2, ASIC2, DAND5, TIGIT, GPSM1, NRXN2, S100A1, SSC5D, CD1B, PACRG, NEGR1, IL33R, PPM1E, KIF2C, SPEG, DIXDC1, QPRT, PLAGL1, CNTN4, NAA11, PRKAR2B, ABTB2, SLC6A4, IFNE, MCC, IGF2BP2, TPSG1, RSPO1, APLN, CRYBB1, ACCSL, PTGDR, MYCT1, GRB14, GCOM1, EVL, FAM153A, PLSCR4, KIT, DBNDD1, GUCY1B1, RNASE11, PECR, TMPRSS11F, C12orf42, ACP4, GPR176, SELENOP, MYB, PLN, TUBB1, SPTBN5, KLHL34, LRRC17, NT5DC3, C1orf226, CAMK2D, CCN5, BTN3A1, ADTRP, EGR1, SNN, TTC22, EGF, ILDR2, TRPC6, COL6A2, ADGRL2, CCDC169, RNF207, CHRNA2, ADGRG7, PARS2, MDFI, PAQR5, CNNM1, MPIG6B, ZNF385C, ITGB5, ACSM3, COL5A3, KIF6, LEF1, CALD1, HPCAL4, RORC, ZMYND15, PYCR1, GPM6A, WNT16, RHAG, SOX6, GTSF1, P2RY12, PLAU, PTPN14, SHISAL2A, VEGFC, CD8A, FAT1, STMN1, CLEC17A, FCRL1, MPPED2, OLFM1, CPA3, NT5DC4, LRRC49, COL23A1, CD22, TDO2, SCT, VSIG1, IL17B, PBK, RSPH14, NYNRIN, NT5C1A, MCOLN2, SBK1, LY6G6F, AGRN, VAT1L, NRG4, MMD, ESAM, PPP1R17, MRAS, TBC1D12, PDGFRA, N4BP3, CFAP161, TMTC1, HS3ST4, PTK2, SLFN14, TUBB4A, AKAP19, CDKN2C, SMIM17, CLDN5, TUBA4A, RNF157, GZMH, KRTAP5-10, ANKLE1, TTLL6, UMODL1, LGALSL, ARMC9, GDF1, MGST1, TBC1D9, MANEAL, PTH2R, GPR155, KCNH2, EPSTI1, TRIM46, CD5, UPK1B, CNPY1, SHISA7, STEAP1B, ARSJ, EFR3B, COL13A1, SCN3A, ST6GALNAC3, PCDHB14, JAKMIP2, C3orf52, ZSCAN31, DENND2C, MAL, HOXA7, MMP14, PGGHG, SLC27A2, POC1B-GALNT4, ALDH7A1, GNG2, MUC19, EVA1A, RORB, ISY1-RAB43, COL10A1, LBH, PRRT2, PLTP, BTN1A1, WASF3, SLC22A23, ARL4C, ZNF804A, CCDC73, DPF1, ZNF483, ARHGAP6, AK5, ZG16B, MAJIN, UGT1A5, GPR3, PLXDC1, TMEM217, BEX5, NPR1, DNAJC12, GLB1L3, LPO, NKG7, ZSWIM5, TRIM40, FSTL4, KIF19, NTN1, CXCL16, KIAA1671, TMEM255A, CD40LG, VSTM5, ZNF354C, IL18RAP, IL23R, ZNF208, STK33, HOXB4, PLAAT1, BCAM, PIH1D2, GHSR, MISP, MFAP3L, RTKN, GALNT13, CAT, SEZ6L2, OASL, CEMIP2, PVRIG, STAT4, KCTD12, MNS1, RSPO2, CLEC2D, CDK6, COL24A1, FGL1, LCK, ACHE, FGF10, MYH10, UPK3B, ZFR2, SEMA6D, FAM86B2, S1PR1, RAB27B, MYLK, KCNH4, CERS1, SLAMF7, RXFP2, CD70, RCOR2, SIDT1, DRC2, EVPL, RUNDC3B, GFPT2, SPOCK2, OR2T5, SLC16A10, MACROD1, SPP1, SIX4, MARVELD2, KCNA3, ZNF488, SLC45A3, KCNJ6, ZC3H11D, AREG, LILRB3, SCUBE1, DTNA, RAET1E, PCDHGA8, ABLIM2, SPRY4, GNAZ, LHX6, CYP7B1, GRIK2, PGA3, EPHX2, BIK, SLAMF6, PPP1R27, COL6A6, CXCR3, TSPAN11, PDGFA, GLRA3, SPRY2, NCAM2, NLGN4Y, CD48, C1orf87, UNC80, SERPINB9, UGT8, ZFP37, ZNF595, ZNRF1, XCR1, ENPP5, VIP, SPICE1, CDKN2A, SECTM1, SGSM1, IRS1, SMPDL3A, TNS4, RADX, IL10RA, HS3ST1, TC2N, SPC25, ERICH5, MPPED1, CDC14B, SYN3, CRISP2, BACH2, KLRG2, CNN1, KIF21A, RGPD2, IQCC, CFAP52, L1TD1, LARGE1, ABHD12B, IHO1, ADGRG1, CD5L, ZNRF3, AEBP1, CR2, GP6, CMKLR1, DPYSL3, UBE2C, JADE3, CD247, TSPAN9, BEND2, SLCO4A1, CHRFAM7A, EGFL7, CD276, KANK2, SLC6A9, FER1L6, GCNT4, LILRA5, ABCC3, TNFSF11, FBXO2, SPTLC3, VWCE, KLF12, CA11, GALNTL6, VANGL2, HEYL, CSRP2, LRRC7, PATJ, LRRTM4, SERTM1, SLC7A11, CRYM, FAM241B, PEG3, CXCR5, ADAM23, MORC1, FMNL2, SAMD3, SH2D1B, GPC6, OCLN, TENM1, LDLRAD2, IRX5, GNG4, FGF8, SLC35D3, DSC1, CLCNKA, WDR93, LIFR, SCEL, HBM, ZDBF2, SCML1, OR5B21, BEND6, IGFBP3, NEU4, ACRBP, XCL1, MMP23B, CALHM5, SMAD7, ERLN, ZNF177, PCDH20, TSPAN33, DPP10, UGT2B15, CEP126, GZMA, DCSTAMP, PLEKHA1, TLN2, VIPR1, MCUB, PLEKHH3, PRTN3, PF4, NPM2, MAOA, ZMAT4, CAV1, ZBTB46, LTC4S, CDC6, SLCO1A2, ZBED8, ZNF835, ITGA2B, ARHGAP11A, VIPR2, PTPRM, PTCH1, TCF15, MEIS1, MAP7, PLEKHB1, KCNE5, RNF17, OCA2, LGALS9B, NCALD, PTGER1, UCK2, TCEA3, SLCO2B1, BTN3A3, ZNF69, KCNH8, FAM151A, TWIST1, IFT56, TREH, ANG, MAGEE1, SLC30A4, SKAP1, LCT, TMEM132E, PCDHB13, CMBL, CLCN4, PDE5A, TEAD4, RORA, NDFIP2, KIAA1549, FGFBP2, MINDY4B, IL7R, SLC22A16, IQGAP3, MAMDC2, ALDH1A1, IL23A, TYMS, HOXA4, UGT1A3, AGBL4, GOLGA8K, PRSS35, ST8SIA6, DNAH2, GIMAP5, NAALADL2, TNNC2, DDIT4L, RFX8, HACD1, SULT1C2, NHS, KCNG1, CAMK2N1, RTKN2, RUFY4, KRT5, EMILIN1, TAS2R7, AIF1L, HDC, PTPRH, GPBAR1, POU6F1, THBS1, THEMIS, KIF18B, POLR1F, KLRC2, GP1BA, PTGR1, GLI2, TTC29, PI3, TNC, DIP2C, RAB11FIP5, FBXO32, GPR12, NRGN, CD8B, TCEAL4, C1orf141, CYS1, FFAR1, MTHFD1L, RAB44, SV2A, SAMD12, LRRC63, BEND7, PRSS23, TFPI, GCAT, CLU, EFNA5, RBM11, LAMP5, KLRD1, APOL4, NIPAL4, SYNE1, FYN, TGFB2, LRRC34, CLIC5, NEXMIF, G0S2, KCNA2, FGF2, IFNG, CCL24, MEIS2, ANKRD13B, EMP1, RRAS, MRC1, RARRES2, CDX2, MAP3K7CL, GPR85, PVALB, CEP15, ONECUT2, FMN1, TFR2, CMKLR2, C1QL1, NCR3, LZTS3, ENKUR, PATL2, GAL, P2RY10, KHDRBS3, HOXC4, TUBA8, CA3, VSTM2L, EPB41L4A, HABP4, NRCAM, ONECUT3, PHLDB2, B4GALNT4, SLC10A6, TSHZ2, IL26, KLRB1, HOXA5, SCML2, KLHL13, DOCK6, F13A1, KRT8, EPDR1, NR2F6, NFIB, SAG, MAOB, NSUN7, NAP1L3, HLA-G, IL6ST, WDR31, SCIN, LAG3, ZNF730, CLEC7A, RIBC2, SEC14L5, FAM124A, FBLIM1, CHCT1, POU2AF1, BAHCC1, HS3ST2, GAD1, DCN, ARHGEF17, CD79A, BEST2, CRB3, CCR3, TREML2, GYG2, TRHDE, GPAT2, ACTRT3, NTN4, FRMPD3, LARP6, WASF1, COL6A5, DUSP8, CDK15, HIP1R, CEMIP, LIMS2, CNKSR3, RUMY4, MYZAP, GRIK4, CD226, SPINK4, RGS9, MOXD1, TRIM71, HOXA11, B3GALT1, DNM3, RGMB, ADAMTS2, CTSG, CHAT, DNAH14, TSPO2, HGD, MINDY4, LIMS1, VAMP5, TAFA1, NEBL, JAM3, KLRC3, ZFYVE28, TAS2R30, KLHL32, A4GALT, SCML4, HPDL, SLC46A2, BMP5, WNT7B, CDT1, PCLAF, FBXO43, MYLK2, PLXNA4, PLD1, SLC2A10, SLC52A3, STEAP4, PTH1R, SPNS3, ACSM2B, CD34, PRKN, AMELX, ABCC9, EREG, BANK1, PPBP, TGM2, TKTL1, DUSP2, SCHIP1, SAMD4A, PAX5, IFT80, ARPP21, OR13C3, ABCB11, ANKRD7, TTC16, SOHLH2, KIF4A, RAVER2, PRR5-ARHGAP8, MINPP1, POU4F1, KIR2DL1, ROR1, ZNF521, FLRT1, SERPINI2, OLFML2A, ZBED3, FLT3LG, FOXC1, ADCY1, PCDHGA5, ADAMTS14, FGFR3, PPM1J, CXCL9, OR2T10, ADCY6, FUT4, ASAP2, S1PR5, HLA-DRB5, THAP10, SMCO2, PTPRR, FZD5, REN, SASH1, WNK3, THRB, DYRK2, TSBP1, ZFP36L1, ADAMTSL5, PRSS57, CHST1, SLC25A29, PRY2, C10orf90, AQP1, TTC27, TSPAN18, C1QTNF4, SOX5, RASSF8, TEDC2, HOXA2, NEIL1, COLGALT2, CARD10, PADI2, KHDRBS2, HGF, ZNF843, RNASE4, KIF26B, MICALL2, KRT17, CARNS1, LAMA2, HHIP, OR2A1, PLEKHG7, TRDN, ATP9A, CRISP3, ABCB1, SHC4, SAMD11, LAT, F3, AKR1C2, GAL3ST2, LIPH, AFAP1, COL4A5, CSPG4, KCNJ5, HYAL4, USP2, NME5, NRIP3, AJUBA, SLC38A11, CDC42EP2, SH3BGRL2, H3C12, CLEC1A, SULT1E1, WT1, FABP5, PLAAT4, NME4, OR3A2, NETO1, ASGR1, CDHR4, DEFA6, FSCN1, CDC20, BEX2, UGT2B28, DOK6, CA6, ARHGAP31, BMAL1, USP43, PODN, ZNF768, NPR3, AMIGO1, DTX1, FCRL3, MCM10, ADGRB2, DCANP1, ABLIM3, CHST7, PAWR, EHF, FUT6, C6orf58, ADRA2A, MYCBPAP, ERBB2, FCGR3A, VEPH1, LRTM2, PLEKHG1, VWC2L, ITGB4, ZNF365, TBX21, SCIMP, ERICH3, SOX18, KCNK2, PLEKHF1, KRT72, SUSD4, L3MBTL4, TREML1, MYRIP, SFRP4, CYTL1, MYH15, LCTL, PIGR, CHRNB4, ERFE, FRMD7, GP1BB, GLYAT, CCDC169-SOHLH2, TNNC1, ATP6V0D2, RCAN2, AGT, PCDHB15, IRGM, MMP19, CFD, TRARG1, CCR7, BSPRY, OLFM3, NPPA, EFCC1, MMP7, LMX1B, ADAM19, NEK10, CDHR1, CMTM8, CYGB, GATA3, TMSB4Y, PHKA1, ANGPT1, NPHS2, WNT6, PAGE5, SLC17A3, MAML2, TRIM61, CLC, ERC2, RGS18, PROS1, ANTXR1, TMEM140, KRT73, LMO3, URAD, EDA2R, GRIK5, MCM2, PPP1R16B, CYP4F22, SEMA3F, PXDN, SYDE2, FSTL1, PHLDA3, CD7, CRABP1, PDE1C, COL4A3, BHLHE23, CARD14, DEFB1, NKD2, MUC1, SH2D1A, C2orf72, HNF4A, RASGRF2, PROM1, IFNLR1, AKAP14, IRF4, CBX2, XCL2, PLEKHG5, XKR3, JAKMIP1, VSTM2B, DRICH1, KLRC4, SLC22A24, CLEC4E, PPARGC1A, SLC16A11, PLPPR3, SHISA8, ALPK2, BAALC, MEGF10, SPOCD1, EBF3, TSLP, TBX1, PLOD2, MTMR7, FABP4, GRAMD2A, PRODH, GSAP, CABP5, FRMD4A, BCL11B, HAPLN3, EVC2, C1orf21, KLRK1, TONSL, PRSS1, NPTX2, ANKH, AP1M2, SPATA17, CD28, CLDN19, SLC47A1, RUMY3, TMEM26, HEATR9, ZNF221, MCOLN3, KRT81, SEC16B, SLC22A17, CD3G, GNG11, HPGDS, B3GAT1, GP5, MPZL2, TM4SF1, NMU, SPATA16, FLT3, DEPTOR, HSPG2, RRAS2, GRHL2, PERP, C14orf132, ZNF711, ELOVL4, CD19, OR2C3, NEURL1, HILPDA, PCNX2, CTXN1, CD3D, CCR4, CARMIL1, STAR, HBD, SMIM10, ANKRD18B, OR2AJ1, GPC4, NECTIN3, EVA1C, CIMAP2, PID1, STX1A, NUDT10, MRGPRF, DMRT1, ANO9, RAB30, B3GNT7, ARMH4, DNAH7, PDGFB, NR2F2, ESRRB, KALRN, PBX4, GCM1, INPP4B, MPP4, ASS1, PPP4R4, TANC1, ATP8B4, COL19A1, LTA, RPH3A, LRP4, TRPM6, SDR16C5, PCDHA1, TMPRSS11E, ITIH5, LGALS9C, POTEG, PITPNC1, MYEOV, CACNA1I, GRHL1, SELP, UBASH3A, APBA2, SMIM5, PPIAL4D, NAALAD2, VN1R1, TPBGL, CIMAP1A, VIL1, TRIM45, AKAP6, TROAP, LCN2, ZNF648, LYPD1, TGFBR3, SLC26A11, OR13C4, SGSH, CD248, PLCG1, FAAH2, AGAP1, TMEM221, HOMER3, SATL1, SLC6A20, ZNF667, ANOS1, SYT2, SORCS3, ZNF114, ERMN, ATP13A5, NHSL3, HEG1, B4GALT2, CDCA7, TNFRSF25, MYO6, GIMAP1, FCMR, CDC25A, SLC7A3, RIC3, PBX1, LRP11, LMTK3, RHBDL3, FCRLA, TPSD1, CPB1, SPX, OR13C9, TMC1, PCDH15, ALDH3A1, OR2T33, FCER2, ARMCX2, ROBO2, GPR15, CARD11, CADM2, MTUS1, CCDC141, EOMES, SLC4A4, PGF, NOPCHAP1, HTRA1, OR2A7, SMPDL3B, ADAM33, TIAM1, ID3, CREB3L1, CLDN12, PCDH1, DCBLD2, SIRPG, LINGO4, BCAS1, KCNJ9, PHYHIP, CFAP119, HSPA12A, PABPC4L, ENO2, FGF12, MAPK15, AGXT, MROH7, CCL20, AHNAK2, SV2B, SPSB1, C3orf80, EPGN, SYNGR3, PRG2, CD101, KIR3DL2, TMEM44, PIK3IP1, OTUD7A, DRC11, LIPC, HOXA6, TRAF1, GYPA, DIAPH3, RUNX3, SLC1A7, RBP7, TRIM9, KLRC1, CACNB4, OR13D1
Column: Table2.XLSX-Sheet1-Unnamed_7
Caption: Click here for additional data file

Paper: PMC8585857 (part 2 of 2)
